Paper: PMC4375938
Gene lists read by software from the paper's tables and supplementary files (Rummagene). Names were converted to human gene symbols, whatever the organism studied; row order is not kept.

Column: main.nxml--Gene_Symbol
Caption: fractions that were significantly increased in all MSCs and HUCPVCs versus HDFs (Figure 2D–2E; **Tables 1**)  Proteins with Extracellular Domains Identified in Proteomics Screen that Are Significantly Enriched in Mesenchymal Progenitor CellsMCAMVCAM1CD9CD58CDH2ITGA3TEKEPHA2ADAM12SLC39A14SLC7A5SLC3A2SLC20A1SLC1A5LRFN4LDLRC3orf75PLXNA2GPRC5BGPR180SLC22A3ROR2CDH13THSD1CD82SLC7A11BGNITGA6BASP1
Genes (29): ADAM12, BASP1, BGN, CD58, CD82, CD9, CDH13, CDH2, ELP6, EPHA2, GPR180, GPRC5B, ITGA3, ITGA6, LDLR, LRFN4, MCAM, PLXNA2, ROR2, SLC1A5, SLC20A1, SLC22A3, SLC39A14, SLC3A2, SLC7A11, SLC7A5, TEK, THSD1, VCAM1

Column: mmc6.xlsx-TABLE_S5-Gene_Symbol
Caption: in matrix-enriched fractions, 10 of which occurred in both analyses (Figures 2D and 2F; **Table S5**)  Table S5. Full List of Proteins Significantly Downregulated in Mesenchymal Progenitor Cells—MSCs and HUCPVCs Compared with HDF—in Membrane-Enriched and Matrix-Enriched Fractions, Related to Table 1Matrix-enriched fractions are in italics
Genes (217): A2M, ABCA5, ABCC9, ABCD3, ADAMTS5, ADH5, AFG3L2, AFP, AIMP2, AKR1C3, ALB, ARF4, ARMC9, ARSD, ASL, ATP5F1A, ATP5F1B, ATP5F1C, ATP5ME, ATP5PB, ATP5PD, ATP6AP1, ATP6AP2, ATP6V0A1, AUH, BAG2, BKGD, BNIP3, BRI3, BRIX1, C11orf87, C12orf75, C1QTNF3, C3, CALU, CAVIN2, CCT2, CCT3, CCT4, CCT5, CCT6A, CCT7, CCT8, CD302, CD63, CDIPT, CELF2, CES1, CLEC3B, CLN3, CNTN3, COA3, COL18A1, COL2A1, COL6A2, COLEC12, CPXM2, CSRP2, CTSF, CTSK, CUL4B, CWC27, CYB5A, CYB5R3, CYGB, CYP1B1, DAD1, DDOST, DIPK1A, DKK1, DNAAF4, EMILIN2, EPB41L3, ERO1A, ESF1, F3, FAM162A, FAM180A, FAT4, FBLN2, FBLN5, FGF2, FKBP9, FLOT1, FMN2, FZD6, GAS6, GBA1, GHITM, GPNMB, GREM1, H1-0, H1-2, H1-4, H1-5, H6PD, HADHA, HADHB, HIBADH, HMOX1, HSD17B11, HSDL2, HSPB7, IARS2, IDH2, IGF2BP3, IGFBP2, IGFBP3, IKBIP, IL13RA2, ITGA8, JAM2, LACTB, LAMA4, LAMA5, LAMB2, LAMTOR3, LAYN, LCLAT1, LGALS3, LGALS9B, LMCD1, LRRC15, LRRC38, LTF, MANBAL, MGLL, MGST1, MGST3, MME, MREG, MTCH2, MYADM, MYO1D, NFIX, NNMT, NOP14, NPC1, NRP1, P2RX4, PAM, PAPPA, PCDH10, PCDHGB6, PCYOX1, PDIA5, PEX11B, PGK1, PIP4P1, PLPP1, POFUT4, PON2, POSTN, PSG5, PTCD1, PTTG1IP, PZP, RAB7A, RAB9A, RECK, RHOT1, RPN1, RPN2, RRAGC, RUFY3, S100A4, SCARB2, SEMA4B, SEMA7A, SERPINA1, SERPINE2, SERPINF1, SERPING1, SGCD, SGCE, SLC17A5, SLC25A24, SLC25A3, SLC25A5, SLC27A1, SLC2A8, SLC35F6, SLC38A7, SLC49A4, SLC66A3, SLIT2, SMPD1, SNX18, SPNS1, SRPX, STAT1, STOM, STS, STT3A, STX3, SYPL1, SYTL2, TCP1, TIMP2, TMEM126A, TMEM192, TMEM41B, TMEM63A, TMTC3, TPCN2, TPI1, TPM3, TPP2, TSPAN6, TSPO, UTP20, VDAC1, VDAC2, VDAC3, VKORC1, VSIR, ZNF614

Column: mmc7.xlsx-TABLE_S6-Gene_Symbol
Caption: and HUCPVCs (MSC specific) or were identified as HUCPVC specific (Figures 2D and 2F; **Tables S6**)  Table S6. Full List of Proteins Significantly Enriched in Bone Marrow MSCs in Membrane-Enriched and Matrix-Enriched Fractions, Related to Table 1Matrix-enriched fractions are in italics
Genes (150): ABRAXAS2, ACTG1, ACTG2, ACTL6A, ADAMTS1, ADD1, ADD3, AFAP1, AGFG2, AHNAK, ALPL, ALYREF, ANK2, ANXA7, APOC3, APOM, ARVCF, ATP10D, ATP11C, AXL, BCAT1, BMP1, BST1, CABLES1, CALD1, CARD19, CAVIN1, CAVIN3, CC2D2A, CCNYL1, CD70, CDC26, CDH13, CDH6, CEP43, CHLSN, CHST3, CNN1, CNTNAP3, COL12A1, COL14A1, COL3A1, COL5A2, CRIP2, CTNNA1, CXCL12, DBN1, DHRS1, DMD, DSP, DYSF, EDIL3, EMB, EML4, ENDOD1, ENTPD1, EZR, F5, FAM20A, FAM234B, FKBP5, FLG, FMO3, FNDC1, FNTA, GALNT1, GPC6, H1-0, H1-5, HAS1, IGFBP5, INS-IGF2, ITGA11, ITGA7, ITIH5, KCNMA1, KHDRBS1, KRT14, KRT17, KRT2, KRT7, KRT9, LACC1, LEMD2, LIMA1, LMOD1, LOXL1, LSAMP, LUZP1, MDK, MET, MRPL17, MRPS31, MRPS7, MYH9, MYL4, MYLK, NAP1L1, NDUFS4, NDUFS8, NNMT, NPR3, NTM, NUCB2, NUP210L, OPCML, PALLD, PALM, PDE1C, PDLIM2, PHGDH, PLEKHG5, PLP2, PPHLN1, PPP1R12A, PPP6R2, PRDX1, PROCR, PSPH, PTX3, RBMXL1, RDH5, REXO2, RHOB, ROR1, RPS25, RPS29, RTRAF, S100A10, SAP18, SART1, SLC1A4, SNRPC, SPARC, SRI, TBC1D2, TBCEL, TELO2, TF, TMOD3, TMT1B, TPM4, TRIM28, UBP1, UNC5B, VANGL1, VCAN, VIM, WWTR1, ZNF326

Column: mmc4.xlsx-TABLE_S3-Gene_Symbol
Caption: were significantly increased in all MSCs and HUCPVCs versus HDFs (Figure 2D–2E; Tables 1, **S3**)  Table S3. Full List of Proteins Significantly Enriched in Mesenchymal Progenitor Cells—MSCs and HUCPVCs Compared with HDF—in Membrane-Enriched Fractions, Related to Table 1
Genes (151): A1BG, ABI3BP, ADAM12, ADRM1, ANXA2, BGN, C17orf75, C1orf122, CBS, CCDC124, CCDC85C, CCN2, CD58, CD82, CD9, CDH13, CDH2, CEP170, CHI3L1, CLEC11A, COL27A1, DERA, DHCR7, DNAJB4, DPYSL3, EDIL3, EEF1B2, EEF1D, EEF1G, EIF1AX, EIF3C, EIF3D, EIF3H, EIF3J, EIF4B, EIF4G1, EIF4G3, ELP6, EML3, EML4, EPHA2, EZR, FAU, FBXW9, FOXK1, GPR180, GPRC5B, HNRNPAB, IFT172, IFT74, IGFBP2, IGFBP7, ITGA3, KARS1, KCTD16, KLHDC4, KRT18, LCA5, LDLR, LRFN4, LRWD1, LSM2, LTV1, MAP1A, MAP1B, MAP3K7, MCAM, MCRIP1, MICAL2, NBEA, NOB1, OSBPL10, PAPSS2, PDAP1, PDCD1LG2, PDCL3, PDLIM5, PJA1, PLEKHA3, PLEKHA4, PLXNA2, PRKAR1B, PRKCA, PRPF18, PRPSAP2, PSMA1, PSMA5, PSMB4, PSMB7, PSMC1, PSMC2, PSMC3, PSMC4, PSMD14, PSMD4, PSMD6, PSMD7, PSMD8, PSMG2, RAB27B, RAB30, RBM33, RIOK1, RIOK2, ROR2, RPL38, RPL39L, RPS10, RPS11, RPS12, RPS15, RPS19, RPS20, RPS23, RPS24, RPS25, RPS28, RPS3A, RPS5, RPS8, RPSA, RUSC2, SCD, SEC31A, SH2B1, SLC1A5, SLC20A1, SLC22A3, SLC39A14, SLC3A2, SLC7A11, SLC7A5, SNAP23, SP100, SPARC, SPIN1, SSRP1, ST3GAL1, STRN4, TEK, TGM2, TGS1, THSD1, TINAGL1, TMA16, TTC31, TXNL1, UBQLN4, UCHL5, VCAM1, WDR77

Column: mmc5.xlsx-TABLE_S4-Gene_Symbol
Caption: increased in all MSCs and HUCPVCs versus HDFs (Figure 2D–2E; Tables 1, S3, and **S4**)  Table S4. Full List of Proteins Significantly Enriched in Mesenchymal Progenitor Cells—MSCs and HUCPVCs Compared with HDF—in Matrix-Enriched Fractions, Related to Table 1
Genes (38): ACTA2, ACTN3, AFAP1, BASP1, BGN, CALD1, CHTOP, CNN1, COL4A1, CSRP1, H1-3, HAPLN1, HMGN1, HMGN2, ITGA6, KRT18, MYH11, MYH14, MYL12A, MYL6, MYL6B, MYL9, NDUFV1, PAWR, PDLIM4, PDLIM5, RACGAP1, RPL23A, SLC3A2, SNRNP70, SSB, SYNPO, TAGLN, TINAGL1, TMPO, TOP2A, TPM1, TPM2

Column: mmc3.xlsx-TABLE_S2-Gene
Caption: had quantification (Table S1). From matrix-enriched samples, we identified 1,320 proteins, 1,251 with quantification (**Table S2**)  Table S2. Full Proteomics Datasets for Matrix-Enriched iTRAQ Proteomics Experiment, Related to Table 1
Genes (1256): A1BG, A2M, ABCF2, ABI1, ABI3BP, ACAA2, ACAT1, ACAT2, ACIN1, ACOT9, ACTA1, ACTA2, ACTBL2, ACTG1, ACTN1, ACTN3, ACTN4, ACTR2, ACTR3, ADAM9, ADAMTS1, ADAMTS4, ADAMTSL1, ADAMTSL4, ADH5, ADI1, ADRM1, AFAP1, AFP, AGRN, AHCTF1, AHNAK, AHNAK2, AHSG, AIFM1, AIMP1, AIMP2, AKR1B15, ALB, ALDH16A1, ALDH18A1, ALDH1B1, ALDOA, ALDOC, ALPL, ALYREF, ANPEP, ANXA1, ANXA11, ANXA2, ANXA4, ANXA5, ANXA6, AP3B1, APEX1, APOA4, APOB, APOC3, APOE, APP, APRT, ARHGAP1, ARHGDIA, ARHGEF1, ARHGEF2, ARID1A, ARPC1A, ARPC1B, ARPC2, ARPC3, ARPC4, ARPC5, ASPH, ATAD3A, ATIC, ATL3, ATP1A1, ATP2A2, ATP2B3, ATP5F1A, ATP5F1B, ATP5F1C, ATP5F1D, ATP5F1E, ATP5MG, ATP5PD, ATP5PF, ATP5PO, ATP6V0A1, ATP6V1A, ATP6V1B2, ATP6V1D, ATP6V1E1, ATP6V1G1, ATP7B, ATRN, ATXN2L, AXL, BABAM1, BAG2, BAG3, BAG6, BANF1, BASP1, BAX, BCAP31, BCAS2, BCLAF1, BGN, BMP1, BMS1, BRD9, BSG, BST1, BYSL, C19orf25, C1QBP, C1QTNF3, C1RL, C1orf35, C3, C5, C6, C8A, C8G, CACNA2D1, CAD, CALD1, CALM1, CALR, CALU, CAMK2D, CAMSAP1, CAND1, CANX, CAP1, CAPN1, CAPN2, CAPNS1, CAPZA1, CAPZB, CARD19, CAST, CAV1, CAV2, CAVIN1, CAVIN2, CAVIN3, CBFB, CBR1, CCDC124, CCDC137, CCDC47, CCDC80, CCDC86, CCDC9B, CCK, CCN1, CCN2, CCT2, CCT3, CCT4, CCT5, CCT6A, CCT7, CCT8, CD109, CD151, CD248, CD276, CD44, CD59, CDC42BPA, CDC42BPB, CDC42EP1, CDC5L, CDH13, CEBPZ, CEMIP, CEMIP2, CENPV, CEP170, CEP43, CFH, CFL1, CHCHD3, CHCHD6, CHLSN, CHMP4B, CHP1, CHTOP, CHUK, CIRBP, CISD2, CKAP4, CLEC3B, CLPTM1, CLTA, CLTC, CLU, CMPK1, CNN1, CNN2, CNN3, CNOT12, COL11A1, COL12A1, COL14A1, COL18A1, COL1A1, COL1A2, COL2A1, COL3A1, COL4A1, COL4A2, COL5A1, COL5A2, COL6A1, COL6A2, COL6A3, COL7A1, COL8A1, COLGALT1, COMMD8, COPA, COPB2, COPG1, COPS2, COPS5, CORO1B, CORO1C, COTL1, COX4I1, COX5A, COX5B, COX6B1, COX6C, COX7A2, CP, CPD, CPE, CPN2, CPNE3, CPPED1, CPSF6, CPXM2, CROCC, CRTAP, CS, CSDE1, CSNK2A1, CSPG4, CSRP1, CSTB, CTIF, CTNNA1, CTNNB1, CTNND1, CTSB, CTSC, CTSK, CTSZ, CTTN, CTTNBP2NL, CUL4A, CXCL12, CYB5A, CYB5B, CYB5R3, CYBRD1, CYCS, DAB2, DAG1, DAP, DAPK3, DARS1, DBN1, DBNL, DCAF13, DCTN1, DCTN2, DDAH1, DDOST, DDX1, DDX17, DDX18, DDX19B, DDX21, DDX23, DDX27, DDX3X, DDX5, DDX50, DDX51, DDX54, DECR2, DEK, DERL1, DFFA, DHX30, DHX37, DHX9, DIAPH1, DIDO1, DKC1, DKK1, DLD, DLST, DNAJA2, DNM2, DOCK7, DOHH, DPYSL2, DPYSL3, DSG2, DSP, DST, DYNC1H1, DYNC1I2, DYNC1LI1, EDEM3, EDF1, EDIL3, EEA1, EEF1A1, EEF1B2, EEF1D, EEF1G, EEF2, EFEMP1, EFEMP2, EFTUD2, EHD2, EI24, EIF2B4, EIF2S1, EIF2S3B, EIF3A, EIF3B, EIF3F, EIF3K, EIF4A1, EIF4B, EIF4E, EIF4G1, EIF4G2, EIF4H, EIF5A, EIF6, ELAVL1, ELN, EMD, EMILIN1, EMILIN2, EML4, ENAH, ENDOD1, ENG, ENO1, ENO3, ENY2, EPRS1, ERP44, ESYT1, ETHE1, EXOC1, EXOC4, EXOSC10, EXOSC6, EXOSC7, EZR, F12, F2, F5, FAF1, FAH, FAM114A1, FAM114A2, FAM120A, FAM89B, FARP1, FARSB, FBL, FBLN1, FBLN2, FBLN5, FBN1, FBN2, FCN3, FGA, FGB, FGF2, FHL3, FILIP1L, FKBP1A, FKBP3, FKBP4, FKBP9, FLG, FLG2, FLNA, FLNB, FLNC, FLOT2, FLT1, FN1, FNDC1, FNDC3B, FSCN1, FSTL1, FTH1, FTL, FTSJ3, FUBP1, FZD6, G3BP1, G3BP2, G6PD, GALNT1, GALNT10, GALNT2, GANAB, GAPDH, GARS1, GAS6, GATAD2A, GC, GCN1, GDF15, GEMIN4, GFPT1, GHITM, GJA1, GLG1, GLIPR2, GLO1, GLUD1, GMPS, GNAI3, GNB1, GNG12, GOLGA2, GOLGA3, GOLGB1, GOLIM4, GORASP2, GOT1, GOT2, GPC1, GPC6, GPI, GRB2, GREM1, GRHPR, GSN, GSS, GSTM2, GTPBP4, GYG1, H1-0, H1-10, H1-2, H1-3, H1-4, H1-5, H2AC21, H2AX, H2AZ2, H2BC18, H3-4, HACD3, HADHA, HADHB, HAPLN1, HBA2, HBD, HDAC2, HDGFL2, HDLBP, HGS, HINT1, HK2, HMCN1, HMG20A, HMGA1, HMGA2, HMGN1, HMGN2, HMGN4, HMOX1, HNRNPA0, HNRNPA1, HNRNPA2B1, HNRNPA3, HNRNPAB, HNRNPC, HNRNPD, HNRNPH2, HNRNPH3, HNRNPK, HNRNPL, HNRNPM, HNRNPR, HNRNPU, HNRNPUL1, HNRNPUL2, HP1BP3, HPRT1, HPX, HRG, HRNR, HSD17B10, HSD17B4, HSP90AA1, HSP90AB1, HSP90B1, HSPA4, HSPA5, HSPA8, HSPA9, HSPB1, HSPB6, HSPD1, HSPE1, HSPG2, HSPH1, HTRA1, HUWE1, IARS1, IDH1, IDH2, IDH3A, IFRD1, IGF2BP1, IGF2BP2, IGF2BP3, IGFALS, IGFBP2, IGFBP3, IGFBP5, IKBIP, ILF2, ILF3, IMMT, IMP4, INS-IGF2, IPO4, IPO7, IQGAP1, IRF2BP2, ISLR, ITGA1, ITGA11, ITGA2, ITGA3, ITGA5, ITGA6, ITGAV, ITGB1, ITGB5, ITGBL1, ITIH1, ITIH2, ITIH3, ITIH4, ITIH5, ITPRID2, JAK1, JCAD, KGD4, KHDRBS1, KHSRP, KIF5B, KLC1, KNG1, KPNB1, KRT1, KRT10, KRT14, KRT18, KRT19, KRT2, KRT35, KRT5, KRT6A, KRT6B, KRT7, KRT77, KRT8, KRT9, KTN1, LAMA4, LAMA5, LAMB1, LAMB2, LAMP1, LAMP2, LAMTOR5, LARP1, LARS1, LAS1L, LASP1, LDHA, LDHB, LEMD2, LGALS1, LGALS3, LGALS3BP, LGALS8, LIG3, LIMA1, LLPH, LMAN1, LMNA, LMNB1, LMNB2, LMO7, LMOD1, LNPK, LOX, LOXL1, LOXL2, LOXL3, LOXL4, LPA, LPCAT1, LPP, LRG1, LRP1, LRPAP1, LRPPRC, LRRC47, LRRC59, LRRFIP1, LSAMP, LSM14A, LSM3, LSM8, LTBP1, LTBP2, LTF, LUZP1, LYN, M6PR, MACF1, MACROH2A1, MACROH2A2, MAN2A1, MAP1A, MAP1B, MAP4, MAP7D1, MAP7D3, MAPK8IP3, MARS1, MAT2A, MATN2, MATR3, MAVS, MBD2, MCAM, MCU, MDH1, MDH2, MDK, MEGF6, MELTF, METAP2, MFAP2, MGST1, MGST3, MICALL1, MIF, MME, MOGS, MOXD1, MPDZ, MPRIP, MRC2, MRE11, MRPL11, MRPL17, MRPL19, MRPL20, MRPL46, MRPS25, MRPS27, MRPS31, MRPS6, MRPS7, MRPS9, MRTO4, MSN, MSRB3, MTDH, MTHFD1, MTPN, MVP, MXRA5, MYADM, MYBBP1A, MYCBP2, MYH10, MYH11, MYH14, MYH7B, MYH9, MYL12A, MYL4, MYL6, MYL6B, MYL9, MYLK, MYO1B, MYO1C, MYO1D, MYO1E, MYO5A, MYO6, MYO9B, MYOF, NACA, NAP1L4, NAT10, NDUFA2, NDUFAB1, NDUFAF2, NDUFB10, NDUFB11, NDUFB9, NDUFS1, NDUFS2, NDUFS4, NDUFS6, NDUFS8, NDUFV1, NDUFV3, NECTIN2, NEFM, NEGR1, NES, NEXN, NFXL1, NGDN, NIBAN2, NID2, NME1-NME2, NMNAT1, NNMT, NOP2, NOP56, NOP58, NOTCH2, NPM1, NPTN, NQO1, NRP1, NRP2, NSF, NSFL1C, NT5DC2, NT5E, NTM, NUCLEOLIN, NUDC, NUMA1, NUP153, NUP42, NUP43, NUP93, NUP98, OCIAD2, OSTF1, P3H1, P4HA1, P4HA2, P4HB, PA2G4, PABPC1, PACSIN3, PAFAH1B2, PALLD, PALM, PAPSS1, PAPSS2, PARD3, PARK7, PARP4, PAWR, PBXIP1, PCBP1, PCK2, PCM1, PCOLCE, PDCD11, PDCD6, PDCD6IP, PDIA3, PDIA4, PDIA6, PDLIM1, PDLIM2, PDLIM4, PDLIM5, PDLIM7, PDPK1, PEA15, PEAK1, PES1, PF4V1, PFDN2, PFKL, PFKP, PFN1, PGAM1, PGAM5, PGD, PGK1, PGLYRP2, PGM3, PGRMC1, PGRMC2, PHB1, PHB2, PHF2, PHGDH, PHIP, PHLDB1, PKD2, PKM, PLAC9, PLCB3, PLG, PLIN3, PLOD1, PLOD2, PLOD3, PLPP3, PLRG1, PLS3, PLXNB2, PLXND1, PML, POLDIP3, POLR1D, POLR1G, POLR2B, POLR2K, POSTN, POTEE, PPBP, PPFIBP1, PPHLN1, PPIA, PPIB, PPP1CA, PPP1CB, PPP1R12A, PPP1R12C, PPP1R7, PPP2R1A, PRDX1, PRDX2, PRDX4, PRKACB, PRKCSH, PRKDC, PRNP, PROCR, PRPF8, PRPH, PRRC2A, PRRC2C, PRSS23, PSAP, PSAT1, PSMA3, PSMA4, PSMA6, PSMB1, PSMB6, PSMC1, PSMC2, PSMC4, PSMD1, PSMD13, PSMD2, PSMD3, PSMD6, PSMD9, PSPH, PTBP1, PTK7, PTPRF, PTX3, PWP2, PXDN, PYCR1, PYGB, QPRT, RAB11A, RAB11FIP5, RAB14, RAB1B, RAB21, RAB5A, RAC3, RACGAP1, RACK1, RAI14, RALY, RAN, RANGAP1, RAP1B, RAP1GDS1, RARS1, RBM10, RBM14, RBM15, RBM3, RBMX, RBMXL1, RBP4, RCC1, RCN1, RCN3, RFTN1, RIC8A, RMDN3, RNF185, RNH1, RNPEP, RNPS1, RPE, RPF2, RPL10, RPL10A, RPL11, RPL12, RPL13, RPL13A, RPL14, RPL15, RPL17, RPL18, RPL18A, RPL19, RPL21, RPL22, RPL23, RPL23A, RPL24, RPL26, RPL27, RPL27A, RPL28, RPL29, RPL3, RPL30, RPL31, RPL32, RPL34, RPL35, RPL35A, RPL36, RPL37, RPL4, RPL5, RPL6, RPL7, RPL8, RPL9, RPLP0, RPLP1, RPLP2, RPN1, RPN2, RPS10, RPS11, RPS12, RPS13, RPS14, RPS15A, RPS16, RPS18, RPS19, RPS2, RPS20, RPS21, RPS23, RPS24, RPS26, RPS27L, RPS28, RPS29, RPS3, RPS3A, RPS4X, RPS4Y1, RPS5, RPS6, RPS7, RPS8, RPS9, RPSA, RRBP1, RRP12, RRP15, RRP1B, RRP8, RSL1D1, RSU1, RTCB, RTN4, RTRAF, RUVBL1, RUVBL2, S100A11, S100A13, S100A16, S100A4, S100A6, SAFB, SAMD11, SAMM50, SAP130, SAP18, SARS1, SART1, SBSN, SDC2, SDF2, SEC22B, SEC31A, SEC61A1, SEC61B, SELENOM, SEMA3C, SEMA7A, SEPTIN11, SEPTIN2, SEPTIN7, SEPTIN9, SERBP1, SERPINA1, SERPINA3, SERPINC1, SERPINE1, SERPINE2, SERPINF1, SERPING1, SERPINH1, SF1, SF3A1, SF3B1, SF3B2, SFPQ, SH3BGRL3, SHMT2, SIPA1L1, SIRT1, SLC25A24, SLC25A3, SLC25A6, SLC39A14, SLC3A2, SLIRP, SLIT2, SLIT3, SLTM, SLX9, SMARCA5, SMARCE1, SMTN, SMU1, SND1, SNRNP200, SNRNP70, SNRPA1, SNRPD2, SNU13, SNW1, SNX18, SNX2, SNX3, SNX6, SOD1, SPARC, SPATS2, SPCS3, SPECC1, SPON1, SPTAN1, SPTBN1, SPTY2D1, SRP72, SRP9, SRPRB, SRPX, SRRM2, SRSF1, SRSF3, SRSF4, SRSF7, SRSF9, SSB, SSH1, SSR1, SSR4, STAG3, STAU1, STK4, STOM, STOML2, STRAP, STX12, STX4, SUB1, SULF1, SUMO3, SUN1, SVIL, SYNCRIP, SYNE1, SYNM, SYNPO, SYNPO2, TAGLN, TAGLN2, TALDO1, TARS1, TBCA, TBCB, TBL2, TCIRG1, TCOF1, TCP1, TECR, TF, TFAM, TFPI2, TFRC, TGFBI, TGM2, THBS1, THBS2, THOC2, THOC5, THRAP3, THSD4, THY1, TIMM10, TINAGL1, TKT, TLN1, TM9SF2, TMA7, TMED1, TMED10, TMED5, TMEM41B, TMEM43, TMOD2, TMOD3, TMPO, TMX1, TNC, TNPO1, TNS1, TOM1, TOMM20, TOP1, TOP2A, TOP2B, TOX4, TPBG, TPD52L2, TPI1, TPM1, TPM2, TPM4, TPP2, TPR, TRIM28, TRIOBP, TRIP12, TRIP6, TSLIG3A, TSPO, TSSC4, TTC1, TTN, TUBA3C, TUBB4B, TUBB6, TUFM, TWF1, TWF2, TXLNA, TXNRD1, UBA1, UBA52, UBE2V2, UBQLN1, UCHL1, UFL1, UGDH, UGP2, UNC45A, UPF1, UQCRC1, UQCRC2, UQCRFS1, UQCRQ, USP7, VASN, VASP, VCAN, VCL, VCP, VDAC1, VDAC2, VIM, VKORC1L1, VPS29, VTI1B, WDR1, WDR12, WDR18, WDR3, WDR46, WDR74, WDR75, WNT5A, XPO1, XRCC6, XRN1, XRN2, YAP1, YBX1, YBX3, YIF1B, YIPF5, YWHAB, YWHAG, YWHAQ, YWHAZ, ZDHHC5, ZFR, ZNF326, ZNF384, ZNF568, ZNF579, ZNF614, ZNF787, ZYX

Column: mmc3.xlsx-TABLE_S2-Gene_Symbol
Genes (1277): A1BG, A2M, ABCF2, ABI1, ABI3BP, ACAA2, ACAT1, ACAT2, ACIN1, ACLY, ACOT9, ACTA1, ACTA2, ACTBL2, ACTG1, ACTN1, ACTN3, ACTN4, ACTR2, ACTR3, ADAM9, ADAMTS1, ADAMTS4, ADAMTSL1, ADAMTSL4, ADH5, ADI1, ADRM1, AFAP1, AFP, AGRN, AHCTF1, AHNAK, AHNAK2, AHSG, AIFM1, AIMP1, AIMP2, AKR1B15, ALB, ALDH16A1, ALDH18A1, ALDH1B1, ALDOA, ALDOC, ALPL, ALYREF, ANPEP, ANXA1, ANXA11, ANXA2, ANXA4, ANXA5, ANXA6, AP3B1, APEX1, APOA4, APOB, APOC3, APOE, APP, APRT, ARHGAP1, ARHGDIA, ARHGEF1, ARHGEF2, ARID1A, ARPC1A, ARPC1B, ARPC2, ARPC3, ARPC4, ARPC5, ASPH, ATAD3A, ATIC, ATL3, ATP1A1, ATP2A2, ATP2B3, ATP5F1A, ATP5F1B, ATP5F1C, ATP5F1D, ATP5F1E, ATP5MG, ATP5PD, ATP5PF, ATP5PO, ATP6V0A1, ATP6V1A, ATP6V1B2, ATP6V1D, ATP6V1E1, ATP6V1G1, ATP7B, ATRN, ATXN2L, AXL, BABAM1, BAG2, BAG3, BAG6, BANF1, BASP1, BAX, BCAP31, BCAS2, BCLAF1, BGN, BMP1, BMS1, BRD9, BSG, BST1, BYSL, C19orf25, C1QBP, C1QTNF3, C1RL, C1orf35, C3, C4B, C5, C6, C8A, C8G, CACNA2D1, CAD, CALD1, CALM1, CALR, CALU, CAMK2D, CAMSAP1, CAND1, CANX, CAP1, CAPN1, CAPN2, CAPNS1, CAPZA1, CAPZB, CARD19, CAST, CAV1, CAV2, CAVIN1, CAVIN2, CAVIN3, CBFB, CBR1, CCDC124, CCDC137, CCDC47, CCDC80, CCDC86, CCDC9B, CCK, CCN1, CCN2, CCT2, CCT3, CCT4, CCT5, CCT6A, CCT7, CCT8, CD109, CD151, CD248, CD276, CD44, CD59, CDC42BPA, CDC42BPB, CDC42EP1, CDC5L, CDH13, CEBPZ, CEMIP, CEMIP2, CENPV, CEP170, CEP43, CFH, CFL1, CHCHD3, CHCHD6, CHLSN, CHMP4B, CHP1, CHTOP, CHUK, CIRBP, CISD2, CKAP4, CLEC3B, CLPTM1, CLTA, CLTC, CLU, CMPK1, CNN1, CNN2, CNN3, CNOT12, COL11A1, COL12A1, COL14A1, COL18A1, COL1A1, COL1A2, COL2A1, COL3A1, COL4A1, COL4A2, COL5A1, COL5A2, COL6A1, COL6A2, COL6A3, COL7A1, COL8A1, COLGALT1, COMMD8, COPA, COPB2, COPG1, COPS2, COPS5, CORO1B, CORO1C, COTL1, COX4I1, COX5A, COX5B, COX6B1, COX6C, COX7A2, CP, CPD, CPE, CPN2, CPNE3, CPPED1, CPSF6, CPXM2, CROCC, CRTAP, CRYAB, CS, CSDE1, CSNK2A1, CSNK2B, CSPG4, CSRP1, CSTB, CTIF, CTNNA1, CTNNB1, CTNND1, CTSB, CTSC, CTSK, CTSZ, CTTN, CTTNBP2NL, CUL4A, CXCL12, CYB5A, CYB5B, CYB5R3, CYBRD1, CYCS, DAB2, DAG1, DAP, DAPK3, DARS1, DBN1, DBNL, DCAF13, DCTN1, DCTN2, DDAH1, DDOST, DDX1, DDX17, DDX18, DDX19B, DDX21, DDX23, DDX27, DDX39B, DDX3X, DDX5, DDX50, DDX51, DDX54, DECR2, DEK, DERL1, DFFA, DHX30, DHX37, DHX9, DIAPH1, DIDO1, DKC1, DKK1, DLAT, DLD, DLST, DNAJA2, DNM2, DOCK7, DOHH, DPYSL2, DPYSL3, DSG2, DSP, DST, DYNC1H1, DYNC1I2, DYNC1LI1, DYNLL2, EDEM3, EDF1, EDIL3, EEA1, EEF1A1, EEF1B2, EEF1D, EEF1G, EEF2, EFEMP1, EFEMP2, EFTUD2, EHD2, EI24, EIF2B4, EIF2S1, EIF3A, EIF3B, EIF3F, EIF3K, EIF4A1, EIF4B, EIF4E, EIF4G1, EIF4G2, EIF4H, EIF5A, EIF6, ELAVL1, ELN, EMD, EMILIN1, EMILIN2, EML4, ENAH, ENDOD1, ENO1, ENO3, ENY2, EPRS1, ERP44, ESYT1, ETHE1, EXOC1, EXOC4, EXOSC10, EXOSC6, EXOSC7, EZR, F12, F2, F5, FAF1, FAH, FAM114A1, FAM114A2, FAM120A, FAM89B, FARP1, FARSB, FBL, FBLN1, FBLN2, FBLN5, FBN1, FBN2, FCN3, FGA, FGB, FGF2, FHL3, FILIP1L, FKBP10, FKBP1A, FKBP3, FKBP4, FKBP9, FLG, FLG2, FLNA, FLNB, FLNC, FLOT1, FLOT2, FLT1, FN1, FNDC1, FNDC3B, FSCN1, FSTL1, FTH1, FTL, FUBP1, FZD6, G3BP1, G3BP2, G6PD, GALNT1, GALNT10, GALNT2, GANAB, GAPDH, GART, GAS6, GATAD2A, GC, GCN1, GDF15, GEMIN4, GFPT1, GHITM, GJA1, GLG1, GLIPR2, GLO1, GLUD1, GMPS, GNAI2, GNAI3, GNB1, GNG12, GOLGA2, GOLGA3, GOLGB1, GOLIM4, GORASP2, GOT1, GOT2, GPC1, GPC6, GPI, GRB2, GREM1, GRHPR, GSN, GSS, GSTM2, GTF2I, GTPBP4, GYG1, H1-0, H1-10, H1-2, H1-3, H1-4, H1-5, H2AC21, H2AC4, H2AX, H2AZ2, H2BC17, H2BC18, H3-4, H4C1, HACD3, HADHA, HADHB, HAPLN1, HBA2, HBD, HDAC2, HDLBP, HGS, HINT1, HK2, HLA-A, HMCN1, HMG20A, HMGA2, HMGN1, HMGN2, HMGN4, HMOX1, HNRNPA0, HNRNPA2B1, HNRNPA3, HNRNPAB, HNRNPC, HNRNPD, HNRNPH2, HNRNPH3, HNRNPK, HNRNPL, HNRNPM, HNRNPR, HNRNPU, HNRNPUL1, HNRNPUL2, HP1BP3, HPRT1, HPX, HRG, HRNR, HSD17B10, HSD17B4, HSP90AA1, HSP90AB1, HSP90B1, HSPA4, HSPA5, HSPA8, HSPA9, HSPB1, HSPB6, HSPD1, HSPE1, HSPG2, HSPH1, HTRA1, HUWE1, HYOU1, IARS1, IDH1, IDH2, IDH3A, IFRD1, IGF2BP1, IGF2BP2, IGF2BP3, IGFALS, IGFBP2, IGFBP3, IGFBP5, IKBIP, IKBKG, ILF2, ILF3, IMMT, IMP4, INS-IGF2, INTS3, IPO4, IPO7, IQGAP1, IRF2BP2, ISLR, ITGA1, ITGA11, ITGA2, ITGA3, ITGA5, ITGA6, ITGAV, ITGB1, ITGB5, ITGBL1, ITIH1, ITIH2, ITIH3, ITIH4, ITIH5, ITPRID2, JAK1, JCAD, JUP, KGD4, KHDRBS1, KHSRP, KIF5B, KLC1, KNG1, KPNB1, KRT1, KRT10, KRT14, KRT18, KRT19, KRT2, KRT35, KRT5, KRT6A, KRT6B, KRT7, KRT77, KRT8, KRT9, KTN1, LAMA4, LAMA5, LAMB1, LAMB2, LAMP1, LAMP2, LAMTOR5, LARP1, LARS1, LAS1L, LASP1, LDHA, LDHB, LEMD2, LGALS1, LGALS3, LGALS3BP, LGALS8, LIG3, LIMA1, LLPH, LMAN1, LMNA, LMNB1, LMNB2, LMO7, LMOD1, LNPK, LOX, LOXL1, LOXL2, LOXL3, LOXL4, LPA, LPCAT1, LPP, LRG1, LRP1, LRPAP1, LRPPRC, LRRC47, LRRC59, LRRFIP1, LSAMP, LSM14A, LSM3, LTBP1, LTBP2, LTF, LUZP1, LYN, M6PR, MACF1, MACROH2A1, MACROH2A2, MAN2A1, MAP1A, MAP1B, MAP4, MAP7D1, MAP7D3, MAPK8IP3, MARCKS, MAT2A, MATN2, MATR3, MAVS, MBD2, MCAM, MCU, MDH1, MDH2, MDK, MEGF6, MELTF, METAP2, MFAP2, MGST1, MGST3, MICALL1, MIF, MME, MOGS, MOXD1, MPDZ, MPRIP, MRC2, MRE11, MRPL11, MRPL17, MRPL19, MRPL20, MRPL45, MRPL46, MRPS25, MRPS27, MRPS31, MRPS6, MRPS7, MRPS9, MRTO4, MSN, MSRB3, MT-ATP8, MT-CO2, MTDH, MTHFD1, MTPN, MVP, MYADM, MYBBP1A, MYCBP2, MYH10, MYH11, MYH14, MYH7B, MYH9, MYL12A, MYL4, MYL6, MYL6B, MYL9, MYLK, MYO1B, MYO1C, MYO1D, MYO1E, MYO5A, MYO6, MYO9B, MYOF, NAA38, NACA, NAP1L4, NAT10, NDUFA2, NDUFAB1, NDUFAF2, NDUFB10, NDUFB11, NDUFB9, NDUFS1, NDUFS2, NDUFS4, NDUFS6, NDUFS8, NDUFV1, NDUFV3, NECTIN2, NEFM, NEGR1, NES, NEXN, NFXL1, NGDN, NIBAN2, NID2, NME2, NMNAT1, NNMT, NOP2, NOP56, NOP58, NOTCH2, NPEPL1, NPM1, NPTN, NQO1, NRP1, NRP2, NSF, NSFL1C, NT5DC2, NT5E, NTM, NUCLEOLIN, NUDC, NUMA1, NUP153, NUP42, NUP43, NUP93, NUP98, OCIAD2, OSTF1, P3H1, P4HA1, P4HA2, P4HB, PA2G4, PABPC1, PACSIN3, PAFAH1B2, PALLD, PALM, PALM2AKAP2, PAPSS1, PAPSS2, PARD3, PARK7, PARP4, PAWR, PBXIP1, PCBP1, PCK2, PCM1, PCOLCE, PDCD11, PDCD6, PDCD6IP, PDIA3, PDIA4, PDIA6, PDLIM1, PDLIM2, PDLIM4, PDLIM5, PDLIM7, PDPK1, PEA15, PES1, PF4V1, PFDN2, PFKL, PFKP, PFN1, PGAM1, PGAM5, PGD, PGK1, PGLYRP2, PGM3, PGRMC1, PGRMC2, PHB1, PHB2, PHF2, PHGDH, PHIP, PHLDB1, PKD2, PKM, PLAC9, PLCB3, PLEC, PLG, PLIN3, PLOD1, PLOD2, PLOD3, PLPP3, PLRG1, PLS3, PLXNB2, PLXND1, PML, POLDIP3, POLR1D, POLR1G, POLR2B, POLR2K, POSTN, PPBP, PPFIBP1, PPHLN1, PPIA, PPIB, PPP1CA, PPP1CB, PPP1R12A, PPP1R12C, PPP1R18, PPP1R7, PPP2R1A, PRDX1, PRDX2, PRDX4, PRKACB, PRKCSH, PRKDC, PRNP, PROCR, PRPF8, PRPH, PRRC2A, PRRC2C, PRSS23, PSAP, PSAT1, PSMA3, PSMA4, PSMA6, PSMB1, PSMB6, PSMC1, PSMC2, PSMC4, PSMD1, PSMD13, PSMD2, PSMD3, PSMD6, PSMD9, PSPH, PTBP1, PTK7, PTPRF, PTX3, PUF60, PWP2, PXDN, PYCR1, PYGB, QPRT, RAB11A, RAB11FIP5, RAB14, RAB1B, RAB21, RAB5A, RAC3, RACGAP1, RACK1, RAI14, RALY, RAN, RANGAP1, RAP1B, RAP1GDS1, RARS1, RBM10, RBM14, RBM15, RBM3, RBMX, RBMXL1, RBP4, RCC1, RCN1, RCN3, RFTN1, RIC8A, RMDN3, RNF185, RNH1, RNPEP, RNPS1, RPE, RPF2, RPL10, RPL10A, RPL11, RPL12, RPL13, RPL13A, RPL14, RPL15, RPL17, RPL18, RPL18A, RPL19, RPL21, RPL22, RPL23, RPL23A, RPL24, RPL26, RPL27, RPL27A, RPL28, RPL29, RPL3, RPL30, RPL31, RPL32, RPL34, RPL35, RPL35A, RPL36, RPL37, RPL4, RPL5, RPL6, RPL7, RPL7A, RPL8, RPL9, RPLP0, RPLP1, RPLP2, RPN1, RPN2, RPS10, RPS11, RPS12, RPS13, RPS14, RPS15A, RPS16, RPS17, RPS18, RPS19, RPS2, RPS20, RPS21, RPS23, RPS24, RPS25, RPS26, RPS27L, RPS28, RPS29, RPS3, RPS3A, RPS4X, RPS4Y1, RPS5, RPS6, RPS7, RPS8, RPS9, RPSA, RRAS2, RRBP1, RRP12, RRP15, RRP1B, RRP8, RSL1D1, RSU1, RTCB, RTN4, RTRAF, RUVBL1, RUVBL2, S100A11, S100A13, S100A16, S100A4, S100A6, SAFB, SAMD11, SAMM50, SAP130, SAP18, SART1, SBSN, SDC2, SDF2, SEBOX, SEC31A, SEC61A1, SEC61B, SEMA3C, SEMA7A, SERBP1, SERPINA1, SERPINA3, SERPINC1, SERPINE1, SERPINE2, SERPINF1, SERPING1, SERPINH1, SF1, SF3A1, SF3B1, SF3B2, SFPQ, SH3BGRL3, SHMT2, SIPA1L1, SIRT1, SLC25A24, SLC25A3, SLC25A6, SLC39A14, SLC3A2, SLIRP, SLIT2, SLIT3, SLTM, SLX9, SMARCA5, SMARCE1, SMTN, SMU1, SND1, SNRNP200, SNRNP70, SNRPA1, SNRPD2, SNTB2, SNU13, SNW1, SNX18, SNX2, SNX3, SNX6, SOD1, SOD2, SPARC, SPATS2, SPCS3, SPECC1, SPON1, SPTAN1, SPTBN1, SPTY2D1, SRP72, SRP9, SRPRB, SRPX, SRRM2, SRSF1, SRSF3, SRSF4, SRSF7, SRSF9, SSB, SSH1, SSR1, SSR4, STAG3, STAU1, STK4, STOM, STOML2, STRAP, STX12, STX4, SUB1, SULF1, SUMO3, SUN1, SURF4, SVIL, SYNCRIP, SYNE1, SYNM, SYNPO, SYNPO2, TAGLN, TAGLN2, TALDO1, TARS1, TBCA, TBCB, TBL2, TCIRG1, TCOF1, TCP1, TECR, TF, TFAM, TFPI2, TFRC, TGFBI, TGM2, THBS1, THBS2, THOC2, THOC5, THRAP3, THSD4, THY1, TIMM10, TINAGL1, TKT, TLN1, TM9SF2, TMA7, TMED1, TMED10, TMED5, TMEM41B, TMEM43, TMOD2, TMOD3, TMPO, TMX1, TNC, TNPO1, TNS1, TOM1, TOMM20, TOP1, TOP2A, TOP2B, TOX4, TPBG, TPD52L2, TPI1, TPM1, TPM2, TPM4, TPP2, TPR, TRIM28, TRIOBP, TRIP12, TRIP6, TSLIG3A, TSPO, TSSC4, TTC1, TTN, TUBA3C, TUBB, TUBB4B, TUBB6, TUFM, TWF1, TWF2, TXLNA, TXNRD1, UBA1, UBA52, UBE2V2, UBQLN1, UCHL1, UFL1, UGDH, UGP2, UNC45A, UPF1, UQCRC1, UQCRC2, UQCRFS1, UQCRQ, USP7, VARS1, VASN, VASP, VCAN, VCL, VCP, VDAC1, VDAC2, VIM, VKORC1L1, VPS29, VTI1B, WDR1, WDR12, WDR18, WDR3, WDR46, WDR74, WDR75, WNT5A, XPO1, XRCC6, XRN1, XRN2, YAP1, YBX1, YBX3, YIF1B, YIPF5, YWHAB, YWHAG, YWHAQ, YWHAZ, ZDHHC5, ZFR, ZNF326, ZNF384, ZNF568, ZNF579, ZNF614, ZNF787, ZYX

Column: mmc8.xlsx-TABLE_S7-Gene_Symbol
Caption: specific or were identified as HUCPVC specific (Figures 2D and 2F; Tables S6 and **S7**)  Table S7. Full List of Proteins Significantly Enriched in HUCPVCs Compared with MSC and HDF Cultures in Membrane-Enriched Fractions and Matrix-Enriched Fractions, Related to Table 1Matrix-enriched fractions are in italics
Genes (229): ACLY, ACTN1, ADRM1, AGAP3, AKAP8, AKR1B15, ALDH16A1, ALDH1A1, AP3B1, AP3M2, ASCC2, ASF1A, ATP1B3, ATP2C1, BCAM, BCLAF1, BSG, BYSL, CADM1, CAP1, CCDC137, CD55, CDCP1, CHCHD2, CHLSN, COL11A1, COPG1, COX4I1, CPA4, CPD, CSPG4, CTHRC1, CTSZ, CYTH2, DAPK3, DDX17, DDX39B, DEK, DNAJC9, DNMBP, DSC3, DSG2, DUSP12, EDC4, EDF1, EFCAB13, EIF1, EIF3A, EIF3B, EIF3G, EIF3I, EIF4A1, ELAVL1, EXOSC2, EXOSC5, F11R, FADS2, FAH, FAM89B, FLNB, FLVCR1, FSD1, G6PD, GGH, GIT1, GNAO1, GOT1, GOT2, GTF3C5, GYG1, HERPUD2, HMGA1, HMGA2, HMGB1, HMGB2, HNRNPA2B1, HNRNPAB, HNRNPU, HNRNPUL1, HSP90AB1, HSP90B1, HVCN1, ICAM1, IGF2BP1, INHBA, ITGA1, ITGA5, JUP, KCTD15, KLC1, KMT2C, KRT10, KRT19, KRT35, KRT5, KRT8, LAMP2, LDHB, LGALS3BP, LIFR, LRIG1, LRP8, LRPPRC, LSM4, LYSMD3, M6PR, MARCKSL1, MATR3, MDH1, MDH2, MEX3D, MICA, MIF, MOV10, MSN, MTHFD1, MYH10, NCAPH, NCOA7, NCOR1, NDUFS2, NECTIN2, NEK1, NEURL4, NID2, NPM1, NRP2, NUP42, NUS1, OCRL, OGFRL1, OSBPL7, OTUD6B, PA2G4, PACSIN2, PAPSS2, PHLDA2, PLD3, PLEKHJ1, PLPP2, PNKD, PNO1, POLD1, POLR3D, PPP1CA, PPT1, PRPF31, PRPF6, PRRC1, PSMA6, PSMB1, PSMB3, PSMB6, PSMC6, PSMD4, PTBP1, PTGS2, PYGO2, RAB11A, RAB3GAP1, RAC2, RALY, RBM24, RGS12, RNPS1, RPL26L1, RPL35, RPL36A, RPL8, RPSA, RTN1, RUSC1, SAFB2, SAMD4B, SEC24C, SERPINE1, SEZ6L2, SF1, SF3B5, SFPQ, SH3BP1, SH3PXD2A, SH3PXD2B, SLMAP, SMARCA4, SMARCAD1, SMTN, SMU1, SNRNP40, SORT1, SPATS2, SPOCK1, SPRY4, SPTBN1, SQSTM1, SRRM2, SRSF1, SRSF3, SRSF4, ST6GALNAC5, STX16, SULF1, SV2A, TALDO1, TCF25, TEX2, THBS3, THRAP3, TM9SF2, TMA7, TMEM200A, TNIK, TPM4, TRHDE, TRMT112, TUSC1, TWF1, UCHL1, USP39, USP6NL, UTP14A, WDR18, WDR75, XPO1, XRCC6, XRN2, XYLT1, YBX1, ZNF622
